Paper: PMC12747551
Gene lists read by software from the paper's tables and supplementary files (Rummagene). Names were converted to human gene symbols, whatever the organism studied; row order is not kept.

Column: GGN2-6-e00023.nxml-TABLE_2-Gene
Genes (6): ITPR1, DOCK2, CFHR5, STAT4, BATF, ORAI1
